Paper: PMC7540998
Source: Rummagene, which extracts columns of genes from supplementary tables. Genes are given as human symbols even where the study used another organism, and not in the table's order.

Column: CAS-111-3665-s002.doc-0-Gene_Sense_5_-3
Caption: (Applied Biosystems). The sequences of the forward and reverse primers were shown in Table **S2**  Table S2  Click here for additional data file
Genes (5): PRPF6, CDK20, VEGFA, PRC1, FKBP5
